Source: Rummagene, which extracts columns of genes from supplementary tables. Genes are given as human symbols even where the study used another organism, and not in the table's order.

Genes (6): AR HMGA2 KRT7 MDM2 PLAG1 SOX10
Column: pas-49-554.nxml-TABLE_1-Marker

Paper: PMC12068546
